Paper: PMC9536645 (part 4 of 15)
Gene lists read by software from the paper's tables and supplementary files (Rummagene). Names were converted to human gene symbols, whatever the organism studied; row order is not kept.

Column: ppat.1010867.s017.xlsx-S7_File_sheet_F-Upstream_Regulator
Caption: and 4 dpi showed a negative z-score for tocilizumab (Fig 4C, Biological drug; and **S7 File**)  Upstream Regulator annotations enriched in DEG lists.(XLSX)  Click here for additional data file
Genes (1972): A2M, A4GALT, ABCA1, ABCB4, ABCC1, ABCC9, ABCD1, ABCD2, ABCG1, ACE, ACE2, ACKR1, ACKR2, ACOD1, ACTA2, ACTN4, ACVRL1, ADA, ADAM10, ADAM15, ADAM17, ADAM8, ADAMDEC1, ADAMTS12, ADCY5, ADCY7, ADCYAP1, ADGRF5, ADGRG3, ADIPOQ, ADIPOR1, ADM, ADORA1, ADORA2A, ADORA2B, ADORA3, ADRB1, ADRB2, ADRB3, AFAP1L2, AGER, AGT, AGTR1, AHR, AHSG, AIF1, AIM2, AIMP1, AIRE, AJUBA, AKAP10, AKAP11, AKAP12, AKAP13, AKIRIN2, AKNA, AKT1, ALB, ALDOA, ALS2, ALX4, AMBN, ANG, ANGPT1, ANGPT2, ANGPTL2, ANKRD1, ANKRD42, ANPEP, ANXA1, ANXA4, ANXA7, AOPEP, APAF1, APC, APEX1, APLNR, APOA1, APOA2, APOD, APOE, APOH, APOL1, APP, AQP4, AR, AREG, ARF6, ARG1, ARG2, ARHGAP21, ARHGAP25, ARHGAP26, ARHGAP4, ARHGDIA, ARHGEF12, ARHGEF2, ARHGEF25, ARHGEF28, ARID1A, ARID5A, ARL11, ARL5B, ARNT2, ARRB1, ARRB2, ARX, ASCC1, ASCL2, ASH1L, ASH2L, ASPN, ATF1, ATF2, ATF4, ATF6, ATF6B, ATF7, ATG16L1, ATG5, ATG7, ATM, ATOH1, ATP13A2, ATP1B1, ATP2A1, ATP6AP2, ATP6V0A2, ATP6V0D2, ATP7A, ATP8A2, ATXN3, AVP, AXL, AZI2, B2M, B3GNT2, B4GALT6, BAG2, BAG4, BAK1, BANK1, BAX, BBS12, BCAP31, BCAR1, BCL10, BCL11B, BCL2, BCL2A1, BCL2L1, BCL3, BCL6, BCR, BCS1L, BDNF, BGN, BHLHE22, BHLHE40, BHLHE41, BICD2, BID, BIRC2, BIRC3, BLM, BLVRA, BMAL1, BMP10, BMP7, BMX, BPI, BPIFA1, BPIFB1, BRAF, BRCA1, BRD2, BRD4, BRMS1, BSCL2, BSG, BST2, BTC, BTG1, BTK, BTNL2, BTRC, BUD23, C1QA, C1QTNF3, C1QTNF4, C3, C3AR1, C5, C5AR1, C5AR2, C6, CABIN1, CACNA1A, CACTIN, CALCA, CALR, CAMK2D, CAMK4, CAMP, CAPN1, CAPN2, CARD8, CARD9, CASP1, CASP10, CASP4, CASP8, CASQ1, CASR, CASS4, CAT, CAV1, CAVIN1, CBL, CBLB, CBLC, CC2D1A, CCAR2, CCDC88A, CCDC88B, CCK, CCKBR, CCL1, CCL11, CCL15, CCL17, CCL19, CCL2, CCL21, CCL25, CCL3, CCL3L3, CCL4, CCL5, CCM2, CCN1, CCN2, CCN5, CCNQ, CCNT1, CCNT2, CCR2, CCR3, CCR5, CCR6, CCR7, CCRL2, CD14, CD151, CD160, CD163, CD180, CD19, CD2, CD200, CD200R1, CD209, CD24, CD244, CD27, CD274, CD276, CD28, CD300C, CD300E, CD300LD, CD300LF, CD33, CD36, CD38, CD3E, CD40, CD40LG, CD44, CD47, CD58, CD5L, CD6, CD69, CD72, CD74, CD79A, CD79B, CD80, CD83, CD84, CD86, CDC37, CDC42, CDH1, CDK10, CDK5R1, CDK5RAP3, CDK7, CDK9, CDKN1A, CDKN2A, CDKN2B, CDKN2C, CEACAM1, CEACAM21, CEACAM5, CEACAM6, CEACAM7, CEBPA, CEBPB, CEBPD, CEBPE, CEBPG, CERK, CERS5, CES1, CFTR, CGA, CGAS, CHADL, CHCHD4, CHD1, CHIA, CHRNA1, CHRNA7, CHUK, CIDEC, CIRBP, CISH, CITED2, CITED4, CKS1B, CLCN1, CLCN5, CLDN7, CLEC11A, CLEC12A, CLEC14A, CLEC2A, CLEC4D, CLEC4E, CLEC4G, CLEC6A, CLEC7A, CLIC4, CLIP1, CLOCK, CLU, CMKLR1, CNGB3, CNPY3, CNR1, CNR2, CNTFR, COCH, COL17A1, COL18A1, COL1A1, COL3A1, COL6A1, COLEC12, COMMD3-BMI1, COPA, COQ7, CORT, CPB2, CPEB1, CPEB2, CPT1B, CRADD, CREB1, CREB3L2, CREBBP, CRH, CRHR2, CRIP2, CRK, CRKL, CRLF2, CRP, CRY1, CRY2, CSDE1, CSF1, CSF1R, CSF2, CSF2RB, CSF3, CSK, CTCF, CTDSP1, CTH, CTLA4, CTNNB1, CTNNBIP1, CTNND1, CTNS, CTSC, CTSD, CTSE, CTSG, CTSK, CTSZ, CTTN, CUEDC2, CUX1, CX3CL1, CXCL1, CXCL10, CXCL12, CXCL13, CXCL16, CXCL2, CXCL3, CXCL6, CXCL8, CXCR1, CXCR2, CXCR4, CYBA, CYBB, CYLD, CYP19A1, CYP27B1, CYP2C8, CYP2E1, CYP4F2, CYSLTR1, CYSLTR2, DAAM1, DACH1, DAPK1, DAXX, DBT, DCN, DCTN4, DDIT3, DDT, DDX3X, DEK, DELE1, DEPDC1, DEPTOR, DGKH, DGKZ, DHCR7, DHPS, DHX15, DHX9, DIABLO, DICER1, DIS3L2, DKC1, DLG1, DMD, DMP1, DNAJA3, DNAJC3, DNASE1, DNASE2, DNM1L, DNMT3A, DNMT3B, DOCK1, DOCK2, DOCK8, DPF3, DPH5, DPP4, DRD4, DRD5, DST, DUOX1, DUSP1, DUSP10, DUSP11, DUSP14, DUSP22, DUSP4, DUX4, DYSF, EAF2, EBF1, EBF3, EBI3, ECSIT, ECT2, EDEM1, EDF1, EDN1, EDNRB, EFNB2, EGF, EGFR, EGLN1, EGLN2, EGR1, EHF, EIF2A, EIF2AK1, EIF2AK2, EIF2AK3, EIF2AK4, EIF2B1, EIF2B5, EIF4A1, EIF4E, EIF4EBP1, EIF4EBP2, EIF4EBP3, ELANE, ELAVL1, ELF2, ELF3, ELK1, ELK4, ELN, ELP1, ENPP2, ENTPD1, EP300, EPAS1, EPHA2, EPHX2, EPO, ERBB2, ERBB3, ERBB4, ERC1, EREG, ERG, ERN2, ERVW-1, ESR1, ESR2, ESRP1, ESRRB, ESRRG, ETV3, ETV4, ETV7, EVX2, EYA4, EZH1, EZH2, EZR, F10, F13A1, F2, F2R, F2RL1, F3, F7, FABP5, FADD, FANCC, FARP2, FAS, FASLG, FASN, FASTK, FBXO32, FBXO42, FBXO44, FBXW7, FCAR, FCER1G, FCER2, FCGR1A, FCGR2A, FCGR2B, FCMR, FCN1, FEM1A, FES, FFAR2, FFAR4, FGA, FGF18, FGF2, FGF7, FGFR1, FGG, FHL2, FKBP8, FLII, FLT3, FLT4, FN1, FOS, FOSL1, FOXA1, FOXA2, FOXJ1, FOXL2, FOXM1, FOXO1, FOXO3, FOXO4, FOXP1, FOXP3, FPR1, FPR2, FRK, FSCN1, FTH1, FURIN, FXYD5, FYN, FZD9, G6PC3, G6PD, GAB1, GAB2, GABBR1, GABPA, GABRA2, GADD45A, GADD45B, GADD45GIP1, GALP, GAPDH, GAS1, GAST, GATA1, GATA2, GATA3, GATA4, GATA6, GATAD2B, GATM, GBA1, GBP5, GCA, GCG, GCN1, GDF15, GDF2, GFER, GFI1, GH1, GHRL, GIP, GIPR, GIT1, GJA8, GJD2, GLI1, GLI2, GLP1R, GLRX, GLS, GLUD1, GMFG, GNA12, GNA14, GNA15, GNAI1, GNAI3, GNAQ, GNAS, GNAZ, GNB3, GNE, GNG13, GNG7, GNLY, GNRH1, GPAT4, GPBAR1, GPD2, GPER1, GPI, GPNMB, GPR132, GPR32, GPR84, GPS1, GPS2, GPX1, GPX4, GPX8, GRAMD4, GRB10, GRM1, GRN, GRP, GSDMB, GSK3B, GSTK1, GSTM1, GZMA, H1-2, H6PD, HABP2, HACE1, HAMP, HAND2, HAS2, HAS3, HAVCR1, HAVCR2, HBB, HBP1, HCAR1, HCK, HDAC1, HDAC2, HDAC3, HDAC4, HDAC6, HDC, HECTD3, HERPUD1, HGF, HIF1A, HIF3A, HIPK1, HIPK2, HLA-A, HLA-B, HLA-C, HLA-DRB1, HLF, HMGB1, HMGB2, HMOX1, HNF4A, HNRNPF, HNRNPU, HOXA1, HOXA13, HOXA2, HOXA6, HOXB4, HOXB7, HOXC5, HPGDS, HPSE, HPX, HRAS, HRG, HS6ST1, HS6ST2, HSD11B1, HSD17B14, HSF4, HSF5, HSP90AA1, HSP90B1, HSPA5, HSPA8, HSPB1, HSPB2, HSPB3, HSPB6, HSPB8, HSPG2, HTR7, HTT, HYAL2, HYOU1, ICAM1, ICAM5, ICMT, ICOS, ID2, ID3, IDH1, IDO1, IER3, IFI16, IFIH1, IFIT1, IFIT2, IFNA10, IFNA14, IFNA16, IFNA17, IFNA2, IFNA21, IFNA4, IFNA5, IFNA6, IFNA7, IFNA8, IFNAR1, IFNAR2, IFNB1, IFNE, IFNG, IFNGR1, IFNK, IFNL1, IFNL2, IFNL3, IFNL4, IFNLR1, IFNW1, IGBP1, IGF1, IGF1R, IGF2, IGF2BP1, IGFBP7, IGK, IHH, IKBIP, IKBKB, IKBKE, IKBKG, IKZF1, IKZF3, IL10, IL10RB, IL11, IL11RA, IL12A, IL12B, IL12RB2, IL13, IL15, IL16, IL17A, IL17B, IL17C, IL17D, IL17F, IL17RA, IL17RB, IL17RC, IL17RD, IL18, IL18BP, IL18R1, IL18RAP, IL19, IL1A, IL1B, IL1R1, IL1R2, IL1RAP, IL1RAPL1, IL1RN, IL2, IL20RA, IL21, IL22, IL22RA1, IL23A, IL24, IL25, IL26, IL27, IL27RA, IL2RB, IL2RG, IL3, IL31, IL32, IL33, IL33R, IL36A, IL36B, IL36G, IL36R, IL36RN, IL37, IL4, IL4I1, IL4R, IL5, IL6, IL6R, IL6ST, IL7, IL7R, IL9, IL9R, ILF3, ILK, IMPACT, INAVA, ING4, INHBA, INPP5D, INS, INSIG1, INSR, IPPK, IQGAP1, IRAK1, IRAK1BP1, IRAK2, IRAK3, IRAK4, IRF1, IRF2, IRF2BP1, IRF3, IRF4, IRF5, IRF6, IRF7, IRF8, IRF9, IRGM, IRS1, IRX5, ISG15, ISL1, ITGA1, ITGA3, ITGA4, ITGAM, ITGAX, ITGB1, ITGB2, ITGB3, ITGB4, ITGB6, ITIH1, ITK, JAG2, JAK1, JAK2, JAK3, JMJD6, JUN, JUNB, JUND, KALRN, KAT2B, KAT5, KCNA3, KCNK2, KCNMA1, KDM1A, KEAP1, KIF26A, KIT, KITLG, KL, KLF12, KLF17, KLF2, KLF3, KLF4, KLF6, KLF7, KLK1, KLK5, KLK8, KMT2C, KNG1, KRAS, KRIT1, KRT1, KRT17, KSR2, L3MBTL2, LAIR1, LAMA4, LAMA5, LAMP2, LAMTOR1, LAMTOR5, LAPTM5, LAT, LAT2, LAX1, LBP, LCAT, LCN2, LDB1, LDLR, LECT2, LEP, LEPR, LGALS3, LGALS3BP, LGALS4, LGALS8, LGALS9, LGALS9B, LGR4, LIF, LILRA2, LILRA4, LILRA5, LILRB3, LILRB4, LIMA1, LIMS1, LIPG, LITAF, LMO2, LOXL1, LPA, LPAR1, LPAR2, LPAR3, LPCAT1, LPIN2, LPL, LRBA, LRP1, LRP6, LRPAP1, LRRC19, LRRC26, LRRC4C, LRRC8A, LRRC8E, LTA, LTB4R, LTB4R2, LTBR, LTF, LUM, LY6E, LY75, LY86, LY96, LYN, MAFF, MAGI2, MALT1, MAN2C1, MAOA, MAP2K1, MAP2K2, MAP2K3, MAP2K4, MAP2K6, MAP2K7, MAP3K1, MAP3K10, MAP3K11, MAP3K14, MAP3K2, MAP3K3, MAP3K5, MAP3K7, MAP3K8, MAP4, MAP4K3, MAPK1, MAPK10, MAPK14, MAPK3, MAPK6, MAPK7, MAPK8, MAPK8IP1, MAPK8IP3, MAPK9, MAPKAP1, MAPKAPK2, MAPKAPK3, MAPKAPK5, MAPKBP1, MAPT, MARCHF2, MARCHF3, MARCO, MAS1, MAVS, MAX, MAZ, MB, MBP, MC2R, MCF2L, MDGA2, MDH1, MDK, MDM2, ME1, ME2, MED14, MED21, MED7, MEF2A, MEF2C, MEFV, MEOX1, MEOX2, MEP1A, MERTK, MESP1, MESP2, MET, METRNL, METTL21C, METTL3, MFGE8, MFN2, MIB2, MICU1, MIF, MITF, MMP1, MMP14, MMP2, MMP8, MMP9, MOG, MOGAT1, MPRIP, MRC1, MSI2, MSLN, MSR1, MST1, MSTN, MT-ND2, MTDH, MTOR, MUC1, MUC13, MUC2, MVP, MYBPC3, MYC, MYD88, MYF6, MYH6, MYL9, MYO9B, MYOCD, MYOD1, MYOF, MZB1, MZF1, NACC1, NAMPT, NBEAL2, NCEH1, NCF4, NCK1, NCK2, NCKAP1L, NCOA1, NCOA3, NCOR1, NCOR2, NDFIP1, NEFL, NEIL2, NEK1, NEK6, NEK7, NELFE, NEUROG1, NFAT5, NFATC1, NFATC2, NFATC3, NFE2L2, NFIC, NFIL3, NFIX, NFKB1, NFKB2, NFKBIA, NFKBIB, NFKBID, NFKBIE, NFKBIZ, NGLY1, NHERF1, NHLH2, NKRF, NLN, NLRC3, NLRC4, NLRP10, NLRP11, NLRP12, NLRP3, NLRP6, NLRP9, NLRX1, NMRAL1, NMU, NNT, NOCT, NOD1, NOD2, NODAL, NONO, NOS1, NOS1AP, NOS2, NOS3, NOTCH1, NOX4, NPAS4, NPC1, NPC2, NPLOC4, NPM1, NPY, NPY2R, NPY5R, NQO1, NQO2, NR0B2, NR1D1, NR1D2, NR1H2, NR1H3, NR1H4, NR1I2, NR2C2, NR2F2, NR2F6, NR3C1, NR3C2, NR4A1, NR4A2, NR4A3, NR5A2, NRAS, NRDE2, NRF1, NRG1, NRL, NRP1, NSD2, NUCB2, NUCLEOLIN, NUDT16L1, NUDT21, NXN, OGA, OGG1, OLR1, OPA1, OPRM1, ORM1, ORMDL3, OSCAR, OSM, OSMR, OTUD7B, OXT, P2RX4, P2RX7, P2RY1, P2RY11, P2RY12, P2RY2, P4HTM, PACS1, PADI2, PADI4, PAGR1, PARD3, PARK7, PARP1, PARP10, PARP14, PAWR, PBX2, PCSK9, PDCD1, PDCD10, PDCD1LG2, PDCL, PDE10A, PDE3B, PDE4B, PDE6B, PDGFB, PDK1, PDK2, PDK4, PDLIM2, PDPK1, PDZK1IP1, PEBP1, PECAM1, PELI1, PELI2, PF4, PGAM5, PGD, PGF, PGR, PHLPP1, PHLPP2, PI3, PI4K2A, PIAS1, PIEZO1, PIGR, PIK3CG, PIK3R1, PIK3R2, PIK3R3, PIKFYVE, PILRA, PILRB, PIMREG, PIN1, PINK1, PIP5K1A, PIP5K1B, PITPNA, PIWIL4, PKD1, PKM, PKNOX1, PLA2G10, PLA2G1B, PLA2G2A, PLA2G2D, PLA2G4A, PLA2G6, PLA2G7, PLAA, PLAGL1, PLAT, PLAU, PLAUR, PLCB1, PLCB3, PLCE1, PLCG2, PLEC, PLEKHA1, PLEKHA2, PLG, PLIN5, PLP1, PML, PNN, PNPT1, POLR3G, POMC, PON2, POU2AF1, POU2F1, POU2F2, POU5F1, PPARA, PPARD, PPARG, PPARGC1A, PPIF, PPIG, PPM1L, PPP1CC, PPP1R14B, PPP1R15A, PPP1R15B, PPP2R5C, PPP3CA, PPRC1, PPT1, PRDM1, PRDM5, PRDX3, PRDX4, PREX1, PRF1, PRG3, PRKAA1, PRKAA2, PRKAB1, PRKAB2, PRKAR1A, PRKCA, PRKCB, PRKCD, PRKCE, PRKCI, PRKCZ, PRKD1, PRKD2, PRL, PRLH, PRMT2, PRMT5, PRNP, PROC, PROCR, PROK1, PROK2, PROKR2, PROS1, PRSS1, PRSS8, PRTN3, PSAP, PSEN1, PSEN2, PSMB10, PSMB8, PSMB9, PSMD10, PTAFR, PTBP1, PTEN, PTGDR2, PTGDS, PTGER1, PTGER2, PTGER3, PTGER4, PTGES, PTGES3, PTGIR, PTGIS, PTGS1, PTGS2, PTH, PTHLH, PTK2, PTK2B, PTP4A1, PTPN11, PTPN12, PTPN22, PTPN6, PTPRC, PTPRE, PTPRJ, PTX3, PXN, PYCARD, PYHIN1, RAB10, RAB1A, RAB7B, RABGEF1, RAC1, RACGAP1, RACK1, RAF1, RAG1, RAG2, RALBP1, RAMP1, RAP1GDS1, RAPGEF1, RARA, RARB, RARG, RARRES2, RASGRF1, RASGRP4, RASSF5, RB1, RB1CC1, RBCK1, RBM27, RBM3, RBM8A, RBP3, RBP4, RBPJ, RC3H1, RCAN1, RDH11, RDH8, REL, RELA, RELB, REN, RET, RETN, RETNLB, RETREG1, REV1, RFX4, RGMB, RGS10, RGS19, RHBDD3, RHO, RHOA, RHOB, RHOC, RHOG, RHOU, RHPN2, RIC8A, RICTOR, RIGI, RIPK1, RIPK2, RIPK3, RLN2, RNASE1, RNASE2, RNASEH2A, RNASEH2B, RNF122, RNF138, RNF152, RNF216, RNF31, ROBO3, ROCK2, RORA, RORC, RPL19, RPL22, RPS3, RPS6, RPS6KA4, RPS6KA5, RPS6KB1, RPS6KB2, RPSA, RPTOR, RRM2, RSPO3, RTKN, RTN4, RUBCN, RUNX1, RUNX2, RUNX3, RXRA, RXRB, RXRG, RYR2, S100A10, S100A12, S100A6, S100A7, S100A8, S100A9, S100P, S1PR4, SAA1, SAFB, SAMHD1, SAMSN1, SAR1A, SARM1, SART1, SASH1, SATB1, SBDS, SCARA3, SCARA5, SCARB1, SCARB2, SCD, SCIMP, SCNN1A, SDC1, SDC2, SDCBP, SEC22B, SELE, SELENOK, SELENOS, SELL, SELP, SELPLG, SEMA3A, SEMA3E, SEMA3F, SEMA4D, SEMA5A, SENP3, SENP5, SENP6, SENP7, SEPTIN9, SERPINA1, SERPINA4, SERPINB3, SERPINB5, SERPINB7, SERPINC1, SERPIND1, SERPINE1, SERPINE2, SERPING1, SETD4, SETD7, SFRP5, SFTPA1, SGF29, SGMS1, SGPL1, SH2D3C, SH2D5, SH3KBP1, SH3RF1, SHARPIN, SHH, SIAH1, SIAH2, SIGIRR, SIGLEC1, SIGLEC16, SIM1, SIRPA, SIRT1, SIRT6, SLAMF1, SLC12A3, SLC12A5, SLC15A4, SLC16A1, SLC16A3, SLC17A9, SLC22A3, SLC25A12, SLC25A27, SLC33A1, SLC37A4, SLC39A14, SLC39A4, SLC39A8, SLC41A1, SLC6A1, SLC7A2, SLC7A5, SLC9A1, SLIT3, SLK, SLPI, SMAD2, SMAD3, SMAD4, SMAD7, SMARCA2, SMARCA4, SMCR8, SMPD1, SMPD2, SMYD5, SNAI1, SNAI2, SNAPIN, SNCA, SOAT1, SOCS1, SOCS3, SOCS5, SOD1, SOD2, SOX11, SOX14, SOX18, SOX2, SOX9, SP1, SP110, SP2, SP3, SP4, SP7, SPATA2, SPDEF, SPHK1, SPHKAP, SPI1, SPIB, SPIC, SPN, SPON2, SPP1, SPZ1, SQSTM1, SRC, SRD5A2, SREBF1, SRPK1, SRPK3, SRSF3, SRSF5, SRSF9, SSC5D, SST, ST14, ST6GAL1, STAP2, STAT1, STAT2, STAT3, STAT4, STAT6, STIM1, STING1, STK11, STK3, STK38, STK40, STUB1, STX11, STX6, SUMO1, SUMO3, SUPT20H, SWAP70, SYK, SYNCRIP, SYT11, SYT7, TAB1, TAB2, TAC1, TAC4, TACSTD2, TAF4, TAF9, TANK, TAP1, TARDBP, TAS2R14, TASL, TBC1D23, TBK1, TBX20, TBX5, TCF21, TCF3, TCF4, TCIM, TCIRG1, TCL1A, TERF2IP, TERT, TET2, TF, TFAP2B, TFAP2E, TFEB, TFF3, TFPI2, TFRC, TGFA, TGFB1, TGFB2, TGFBR2, TGIF1, TGIF2LX, TGM2, THBD, THBS2, THPO, THRA, THRAP3, THRB, TIAM1, TICAM1, TICAM2, TIFA, TIGAR, TIMD4, TIMP3, TIPE2, TIRAP, TKT, TLE1, TLR1, TLR10, TLR2, TLR3, TLR4, TLR5, TLR6, TLR7, TLR8, TLR9, TMBIM6, TMEM106A, TMEM79, TMEM9B, TMOD1, TNC, TNF, TNFAIP3, TNFAIP6, TNFAIP8, TNFRSF10A, TNFRSF10B, TNFRSF12A, TNFRSF13C, TNFRSF17, TNFRSF18, TNFRSF1A, TNFRSF1B, TNFRSF25, TNFRSF4, TNFRSF6B, TNFRSF9, TNFSF10, TNFSF11, TNFSF12, TNFSF13B, TNFSF14, TNFSF15, TNFSF4, TNFSF9, TNIP1, TNIP3, TNK1, TNNI3, TNPO2, TNS1, TOLLIP, TOP1, TOP2A, TP53, TP63, TP73, TPI1, TPM1, TPM2, TPR, TPSD1, TPSG1, TPST1, TPT1, TRADD, TRAF1, TRAF2, TRAF3, TRAF3IP2, TRAF3IP3, TRAF4, TRAF5, TRAF6, TRAF7, TRAFD1, TREM1, TREM2, TREX1, TRIB3, TRIL, TRIM2, TRIM21, TRIM24, TRIM28, TRIM38, TRIM41, TRIM63, TRIM8, TRPA1, TRPC1, TRPC6, TRPM2, TRPV1, TRPV2, TRPV4, TSC1, TSC2, TSC22D1, TSC22D3, TSG101, TSLP, TUG1, TUT4, TWF2, TWIST1, TWNK, TXN, TXN2, TXNDC2, TXNIP, TYK2, TYMP, TYR, TYRO3, TYROBP, UACA, UBA1, UBA5, UBB, UBE2L3, UBR1, UBR2, UCN, UCN2, UCP1, UFC1, UFD1, UFL1, UNC5B, UNC93B1, UPF2, USE1, USP18, USP19, USP21, USP25, USP50, UTP18, UXT, VASP, VAV2, VCAN, VCL, VCP, VDR, VEGFA, VEGFD, VIM, VIP, VIPR1, VLDLR, VSIR, VSNL1, WARS1, WDR1, WDR83, WDTC1, WFS1, WNT3A, WNT5A, WRN, WT1, WWP2, WWTR1, XBP1, XDH, XIAP, XPA, XRN2, YAP1, YBX1, YES1, YOD1, YY1, ZBED2, ZBP1, ZBTB10, ZBTB16, ZBTB17, ZBTB20, ZBTB46, ZC3H12A, ZC3HAV1, ZDHHC1, ZDHHC15, ZDHHC5, ZDHHC7, ZDHHC9, ZFP36, ZFP64, ZFPM1, ZG16, ZIC1, ZIC3, ZNF197, ZNF224, ZNF24, ZNF281, ZNF300, ZNF335, ZNF395, ZNF433, ZNF524, ZNF580, ZNF622, ZNF710, ZNF711, ZNF740, ZSCAN1, ZXDC

Column: ppat.1010867.s017.xlsx-S7_File_sheet_G-Upstream_Regulator
Caption: and 4 dpi showed a negative z-score for tocilizumab (Fig 4C, Biological drug; and **S7 File**)  Upstream Regulator annotations enriched in DEG lists.(XLSX)  Click here for additional data file
Genes (985): ABI1, ACKR2, ACP1, ACVR1C, ACVRL1, ADAM10, ADAMTS12, ADCYAP1, ADCYAP1R1, ADGRV1, ADORA3, ADRA1A, ADRA1B, ADRA1D, ADRA2A, ADRB3, AGER, AGRP, AGT, AGTRAP, AHI1, AHR, AIMP1, AIP, AIRE, AKR1C3, AKT1, ALOX15, ALX1, ANGPT2, ANPEP, APC, APEX1, APH1A, APOE, APP, AR, AREG, ARHGAP21, ARHGAP31, ARID1A, ARID1B, ARID3B, ARNT2, ARRB1, ARRB2, ASCC1, ASCL2, ATF1, ATF2, ATF3, ATG5, ATG7, ATM, ATP1A2, ATP1B1, ATP8A2, ATXN3, B4GALNT1, BACH2, BAK1, BCAN, BCL2A1, BCL3, BCL6, BCS1L, BDNF, BGLAP, BHLHE40, BICD2, BIN1, BLM, BLVRA, BMP10, BMP15, BMP2, BPIFB1, BRAF, BRCA1, BRD2, BRD4, BTG1, BTK, BTNL2, C1QA, C1QL1, C3, C3AR1, C5, C5AR1, CACNA1A, CALCA, CAMK2A, CAMP, CAPN3, CARD9, CASP8, CASR, CAVIN1, CBL, CBX5, CCL11, CCL19, CCL3, CCL5, CCN1, CCN2, CCN4, CCR1, CCR5, CCT8, CD160, CD163, CD200R1, CD209, CD244, CD247, CD28, CD4, CD40, CD40LG, CD44, CD48, CD5, CDH1, CDH3, CDK19, CDK5R2, CDKN1A, CDKN2A, CEBPA, CEBPB, CEBPE, CFLAR, CFTR, CGAS, CHI3L1, CHRM1, CHRNA7, CHUK, CISH, CITED2, CLDN7, CLEC11A, CLEC12A, CLEC14A, CLEC2A, CLEC4G, CLOCK, CLUH, CNOT7, CNTF, COL17A1, COL18A1, COL3A1, COP1, COPS5, CORT, CREB1, CREBBP, CREM, CRH, CRP, CRY1, CRY2, CSF1, CSF1R, CSF2, CSF2RA, CSF2RB, CSF3, CSF3R, CSK, CSNK1A1, CSNK2B, CST5, CTNNB1, CTSG, CUX1, CX3CR1, CXCL12, CXCL13, CXCL16, CXCR3, CXCR4, CYP2C9, CYSLTR1, DAB2IP, DACH1, DACT3, DDX3X, DEF6, DHCR24, DHX9, DKK1, DMBT1, DMD, DNASE2, DNMT3A, DNMT3B, DOCK8, DOK2, DOT1L, DSCAM, DUSP1, DUSP11, DYSF, E2F1, EBI3, ECSIT, EDN1, EDN3, EGF, EGFR, EGLN1, EGR1, EGR2, EHF, EHMT1, EIF2AK2, EIF3A, EIF4E, EIF4EBP1, ELANE, ELAVL1, ELK1, ELK4, ELL, ELL2, ELOVL3, ENG, ENO1, EP300, EPHB1, EPO, EPOR, ERBB2, ERBB3, ERBB4, ERG, ESR1, ESR2, ETS1, ETS2, ETV3, ETV5, EXT2, EZH2, F2, F2RL1, F2RL3, F7, FAAH, FADD, FANCC, FAS, FASLG, FBXO25, FCER1G, FCGR2A, FCGR2B, FECH, FEM1A, FER, FFAR3, FGF1, FGF19, FGF2, FGF7, FGF8, FGFR3, FHL2, FLI1, FLT1, FLT3, FN1, FOS, FOSL1, FOXN3, FOXO1, FOXO3, FOXO4, FOXO6, FOXP3, FSCN1, FST, FTL, FZD9, G6PD, GAB2, GAB3, GABARAP, GABARAPL1, GABARAPL2, GABPA, GADD45GIP1, GAPDH, GATA2, GBP1, GCLC, GCLM, GDF2, GDNF, GFI1, GFRA2, GGA2, GH1, GIP, GLI1, GLI2, GNA14, GNA15, GNAI3, GNAQ, GNB1, GNB2, GNLY, GNRH1, GNRH2, GPER1, GPR17, GPR183, GPS1, GPS2, GPX1, GRM5, GSK3A, GSK3B, GSTO1, H1-2, H1-3, HAP1, HAVCR1, HDAC3, HDAC5, HDAC6, HESX1, HEY2, HGF, HIF1A, HLF, HMGA2, HMGXB4, HMOX1, HNF4A, HOXA10, HOXA3, HOXA6, HOXA9, HOXB5, HOXC5, HOXC6, HOXD10, HRAS, HRG, HRH3, HSP90AB1, HSPG2, HTATIP2, HTT, IAPP, ICAM1, ICMT, ID2, ID3, IFI16, IFI30, IFIH1, IFNA10, IFNA14, IFNA16, IFNA17, IFNA2, IFNA21, IFNA4, IFNA5, IFNA6, IFNA7, IFNA8, IFNAR1, IFNAR2, IFNB1, IFNE, IFNG, IFNGR1, IFNK, IFNL1, IFNL2, IFNL3, IFNL4, IFNLR1, IGF1, IGF1R, IGK, IGL, IKBKB, IKBKE, IKBKG, IKZF1, IKZF3, IL10, IL10RA, IL10RB, IL11, IL12A, IL12B, IL13, IL15, IL17A, IL17C, IL17RA, IL18, IL19, IL1A, IL1B, IL1RN, IL2, IL21, IL22, IL22RA2, IL27, IL27RA, IL2RA, IL2RB, IL2RG, IL3, IL32, IL33, IL36A, IL37, IL4, IL4I1, IL5, IL6, IL6R, IL6ST, IL7, IL9, IL9R, ING4, INHA, INS, INSIG1, INTS11, IPMK, IPO9, IRAK1, IRAK4, IRF1, IRF2, IRF2BP1, IRF3, IRF4, IRF5, IRF7, IRF8, IRF9, IRGM, IRS2, IRX5, ISG15, ITGA4, ITGA5, ITGAM, ITGAX, ITGB1, ITGB2, ITIH1, ITK, JAG1, JAG2, JAK1, JAK2, JMJD6, JUN, JUNB, JUND, JUP, KAT2B, KCNE3, KCNJ10, KCNJ2, KCNK9, KDM1A, KDM3A, KIDINS220, KIT, KITLG, KL, KLF11, KLF16, KLF2, KLF3, KLF5, KLF6, KLF7, KPNA1, KPNA2, KRAS, KRT17, L2HGDH, LAIR1, LAMA5, LARP1, LBP, LCP2, LDB1, LDLR, LEPR, LGR4, LIF, LILRB4, LIN28B, LIPE, LITAF, LLGL2, LMCD1, LMNA, LMNB1, LMO2, LONP1, LRBA, LTBR, LYL1, LYN, LYPD6, LZTS2, MAD1L1, MAP2K1, MAP2K3, MAP2K4, MAP2K6, MAP3K1, MAP3K14, MAP3K7, MAP3K9, MAPK1, MAPK10, MAPK14, MAPK3, MAPK7, MAPK8, MAPK9, MAPKAP1, MAPT, MARCHF2, MARK4, MAVS, MBTD1, MC1R, MC4R, MEF2A, MEF2C, MEMO1, MGAT5, MGLL, MKNK1, MKNK2, MLST8, MLXIPL, MMP2, MMP3, MMP9, MOAP1, MPL, MRTFA, MRTFB, MS4A2, MSC, MSR1, MST1R, MTOR, MUC1, MYB, MYBL2, MYC, MYCL, MYCN, MYD88, MYOD1, N4BP1, NAB2, NBEAL2, NBR1, NCF1, NCK1, NCK2, NCOA1, NCOR1, NCR1, NCR2, NCR3, NCSTN, NDRG1, NEIL2, NEK2, NELFB, NEU3, NF1, NF2, NFAT5, NFATC2, NFATC3, NFATC4, NFE2L2, NFIA, NFIX, NFKB1, NFKBIA, NFKBIB, NFYA, NFYB, NGF, NGLY1, NKX2-3, NLRC5, NLRP12, NLRX1, NMB, NMRAL1, NOD2, NONO, NOS2, NOTCH1, NOX1, NPC1, NPLOC4, NPM1, NPR1, NPSR1, NQO1, NR0B2, NR1H3, NR3C1, NR5A2, NRAS, NRF1, NRG1, NRG2, NSD3, NSUN6, NTRK1, NUPR1, OGA, OLR1, OMG, ONECUT1, OPA1, OPRK1, ORM1, ORM2, ORMDL3, OSCAR, OSM, OSMR, OTULIN, P2RX7, PADI4, PAF1, PANX1, PARP9, PCBP2, PDCD1, PDE4B, PDGFB, PEA15, PELP1, PER2, PF4, PGR, PHF12, PIAS3, PIK3CD, PIK3CG, PIK3R1, PIK3R2, PIM3, PITX2, PKD1, PLA2G10, PLA2G6, PLAU, PLAUR, PLCG2, PLG, PLIN2, PLIN5, PLK1, PLSCR1, PML, PNN, PNPT1, POLR2A, POMC, POMGNT1, POU2AF1, POU2F1, POU2F2, POU5F1, PPARD, PPIF, PPP1R1B, PPP2CA, PPP2R5C, PPP3CA, PPP3R1, PPRC1, PPT1, PRDM1, PRDM16, PRDM5, PRKAG3, PRKCA, PRKCD, PRKCE, PRKCI, PRL, PRMT1, PRR7, PRTN3, PSEN1, PSEN2, PSENEN, PTAFR, PTEN, PTGER2, PTGER4, PTGS2, PTH, PTK2, PTMA, PTPN1, PTPN11, PTPN13, PTPN23, PTPRJ, PTPRR, PTTG1, PTX3, RAB11FIP3, RAC2, RACK1, RAF1, RAG1, RANBP9, RAP1GAP, RARB, RBM5, RBMS3, RC3H1, RCE1, REL, RELA, RELB, RETNLB, RGS2, RGS3, RICTOR, RIGI, RING1, RIPK1, RIPK2, RNASE1, RNASE2, RNASEH2A, RNASEH2B, RNASEL, RNF138, RNF31, RNF40, ROR1, RPL13A, RPS14, RPS6KA4, RPS6KA5, RPS6KB1, RPS6KB2, RPSA, RPTOR, RTKN, RUBCN, RUNX1, RUNX1T1, RUVBL1, RXRB, S100A8, S100A9, S1PR2, SAA1, SAFB, SAMHD1, SAMSN1, SASH1, SATB1, SCGB1A1, SELP, SELPLG, SENP3, SERPINF1, SETD7, SFTPA1, SGPL1, SH3KBP1, SHARPIN, SIM1, SIN3A, SIRT1, SIRT4, SIVA1, SLC15A4, SLC22A3, SLC22A5, SLC4A1, SLC6A1, SMAD3, SMAD4, SMAD7, SMARCA1, SMARCA4, SMARCA5, SMARCB1, SMURF2, SMYD5, SNAI1, SNCA, SOAT1, SOCS1, SOCS3, SOD1, SOD2, SOS1, SOST, SOX14, SOX4, SP1, SP100, SP110, SP3, SP6, SPHK1, SPHK2, SPI1, SPN, SPRY2, SPTBN1, SQSTM1, SRF, SSB, SSBP2, ST8SIA1, STAG2, STAT1, STAT2, STAT3, STAT4, STAT5A, STAT6, STIM1, STING1, STK11, STRAP, SUMO2, SUMO3, SUPT20H, SYK, SYVN1, TAB1, TAF6, TAL1, TAP1, TASL, TBK1, TBX2, TCF3, TCF4, TCF7L2, TCL1A, TCOF1, TEF, TEK, TET1, TET2, TFPI2, TGFB1, TGFB2, TGFBR1, TGFBR2, TGM2, THBS4, THPO, THRA, TICAM1, TICAM2, TIFA, TIMP3, TINCR, TLE1, TLR2, TLR3, TLR4, TLR5, TLR7, TLR9, TMOD1, TNC, TNF, TNFAIP6, TNFRSF12A, TNFRSF1A, TNFRSF8, TNFSF10, TNFSF11, TNFSF12, TNFSF13B, TNIP1, TNK1, TOB1, TOP2A, TOR2A, TP53, TP63, TPH1, TRAF1, TRAF2, TRAF7, TREM1, TREX1, TRIM14, TRIM21, TRIM24, TRIM33, TRIM37, TRPM2, TSC2, TSC22D3, TYROBP, UBA7, UBD, UCN2, UCP1, UFD1, ULBP1, USF1, USP13, USP18, USP22, USP37, USP46, VCAN, VCP, VDR, VEGFA, VRK1, VTN, WAC, WDTC1, WNT3A, WNT5A, WNT7A, WT1, WWTR1, XDH, XRN2, YAP1, YBX3, YTHDF1, YY1, ZAP70, ZBED2, ZBTB10, ZBTB14, ZBTB16, ZBTB20, ZDHHC15, ZEB2, ZFP36, ZFP91, ZFPM1, ZMIZ2, ZNF106, ZNF281, ZNF335, ZNF395, ZNF598, ZSCAN4
